Source: Rummagene, which extracts columns of genes from supplementary tables. Genes are given as human symbols even where the study used another organism, and not in the table's order.

Genes (35): ANKRD36, ANXA2R, ASCC3, ATRAID, BTF3, CENPC, COPB1, GLOD4, HPRT1, HSPB1, IL17RA, KLHL24, MRPS16, MXI1, NDUFV1, NELFB, NUDT2, PHYKPL, PIGP, PTEN, RAB35, RABIF, RARA, RRP1B, SELENOM, SHFL, SLC35D2, SRM, SYNJ2, TMA16, TRPS1, TSTD1, TTN, VPS36, ZCCHC7
Column: 41698_2025_1236_MOESM1_ESM.pdf-978-OSER1

Genes (35): ANAPC10, ANKLE2, ANKRD44, ATP6V1E1, ATP8A1, BCL2, CALM2, CAMK2D, CLPTM1, COA1, COG5, DENND1C, DHX36, DPM3, HOOK2, HSP90B1, LNPK, MRPL44, NAP1L4, NCBP3, NTAN1, P2RY8, POP7, RANBP3, RRP8, SF3B1, SINHCAF, SLAIN2, SNX9, TRA2A, UBXN1, VPS29, VPS4A, XRCC6, ZRSR2
Column: 41698_2025_1236_MOESM1_ESM.pdf-979-KIN

Genes (35): AP2A1, ARID4B, CAMK2N1, CCNY, CCT8, COPS2, CRLF3, DGKA, DNAJB12, EPG5, FRAT1, GLS, HIF1A, HIPK2, ISG20, KDM2B, LTA4H, MAGOH, METTL15, MLXIP, NDUFA11, ORC4, OXR1, PNP, POLR1D, PRDX6, RBL2, SNRPN, SSR2, TIPRL, TMEM203, UBE2R2, ZBTB1, ZBTB24, ZSCAN18
Column: 41698_2025_1236_MOESM1_ESM.pdf-980-SH3GLB2

Genes (33): ADPRS, APP, ARAP2, ATP6V1G1, CAND1, CBFB, CCDC59, CHPT1, CYB5A, DDX3X, DIMT1, EIF4E2, ITCH, ITK, KAT8, LSM4, MANF, MINDY2, NCOA7, NFATC3, P2RX4, PDE12, PTK2B, RAB30, RAD23A, RPIA, SFMBT2, SMC2, STMP1, UBE2J2, VEZF1, VMP1, ZBTB25
Column: 41698_2025_1236_MOESM1_ESM.pdf-981-CD84

Genes (35): C19orf25, C9orf78, CALCOCO2, CASS4, DCAF6, DDOST, EAPP, ELOC, ERCC6L2, FAM13A, FAM162A, FAM184A, FLT3LG, FNTA, GAMT, HGS, HINT2, HNRNPR, LGALS8, NCKAP1L, NUFIP2, NUMB, PTBP3, PTRHD1, RBCK1, RTCA, SLC4A1AP, STK10, STK17B, TP53I13, TXNRD1, VPS51, VRK1, ZBTB37, ZBTB7A
Column: 41698_2025_1236_MOESM1_ESM.pdf-982-ARFRP1

Genes (36): BANF1, BLMH, C14orf119, CCDC57, CEP120, COPS6, EIF4G1, FAM3C, GANAB, GIMAP5, HAUS1, ISY1, LCP2, MRPL57, NPEPPS, OTUD6B, PDCD2, PGGHG, PIK3R1, PRDM2, PRDX3, RASSF1, RBMX, RGS1, RIOK3, RNF130, RNPC3, RSBN1L, SFI1, SIPA1, SLC12A2, SLC38A1, TFPT, THAP5, UBAC2, XPO6
Column: 41698_2025_1236_MOESM1_ESM.pdf-983-UBE2O

Genes (35): CCM2, CDS2, CHCHD7, EIF2D, ERBIN, GAK, GIT1, HNRNPF, ID3, IRF2, KHDRBS1, MBD5, MFSD12, MMADHC, NIT2, NOC3L, PELI1, PIP5K1A, PLCB2, PMPCB, PNISR, R3HCC1, RPA2, SGMS1, SPOP, SSU72, STAT5A, TMEM63A, TSPAN14, WDR74, ZBED1, ZFAND5, ZMIZ2, ZNF138, ZNF33B
Column: 41698_2025_1236_MOESM1_ESM.pdf-984-ZNRD1

Genes (34): APBB1IP, APOL6, ATL3, CASP4, CBX3, CEP170, DAZAP2, DUSP22, ETS1, FEZ2, FLNB, GRIPAP1, HERC4, HMGA1, IMP4, KPNB1, MTO1, NFATC2, NGLY1, NHP2, NUBP2, NUDT22, PDCD6, PDIA3, PITPNB, POLR2A, SDHAF1, SPRING1, TBL1XR1, THYN1, TRAPPC3, TRIM52, UBE2D2, ZBED5
Column: 41698_2025_1236_MOESM1_ESM.pdf-985-HIST2H2AC

Genes (34): ADD1, ARRB2, BCAP31, CDC5L, CENPT, CHCHD3, COA5, CPNE3, DCAF13, DNMT3A, DYRK2, FABP5, FASTK, GINM1, GPATCH4, GSK3A, IVD, KIAA0232, LLPH, MAT2A, MPG, MYD88, MZT1, NFKBIA, PLK2, POLR2M, PRPF31, PYCR2, SRGN, TMUB1, TRIP12, USP10, VPS8, ZNF24
Column: 41698_2025_1236_MOESM1_ESM.pdf-986-IWS1

Genes (35): ACIN1, AGO3, AKR1A1, B4GALT3, CENPM, CEP57, CHCHD10, CNOT7, CUL5, DTD1, ETF1, EXOSC8, FAF2, FKBP4, FOXN2, GIMAP6, HADH, HNRNPU, ICAM2, LAGE3, LRRC75A, MED10, MESD, METTL16, MGAT2, NCK2, PRRC2B, RPN1, RRP15, STUB1, TBC1D10A, TRAPPC6A, UIMC1, UROS, ZNG1A
Column: 41698_2025_1236_MOESM1_ESM.pdf-987-PRKCQ

Genes (36): ABCE1, AGFG1, APIP, APTX, ATIC, CALM1, CCDC159, CCNK, CCT4, DYRK1A, ERVK3-1, HERC2, KLHDC3, LMF2, MLLT6, MPHOSPH9, NIFK, NMI, OARD1, ORMDL3, PELP1, PIGC, PLCL1, PNPLA6, SMC6, SMIM7, TAF12, TARBP1, TKT, TMEM138, TRAF5, TSG101, UFL1, ZBTB44, ZNF830, ZNF831
Column: 41698_2025_1236_MOESM1_ESM.pdf-988-KRAS

Genes (36): ACBD6, ATP2B1, B3GNT2, BRD10, CITED2, COX6C, DAP3, EBP, EEA1, EHD4, GMPS, HADHA, HNRNPM, KCNK6, LUC7L3, MIDN, MPP7, NAA20, NADSYN1, NAPG, NUDT1, PNN, POLR3GL, PSMA3, PSMB4, PSMF1, PTPN4, RNF214, SMC3, SYF2, TMEM165, TXN2, WWP1, XPA, ZBED4, ZBTB40
Column: 41698_2025_1236_MOESM1_ESM.pdf-989-LIAS

Genes (36): ANKRD36B, BTN3A1, CHMP2B, CHTOP, DNMT1, DUT, EIF2S1, ESRRA, FEM1C, GORASP2, GPR171, IFT25, ISCA2, MARCHF9, MED30, MPLKIP, MRPS27, PDRG1, PLEKHO1, RBM22, RCC1L, RGS14, RGS19, RHEB, RNF126, SERTAD1, SGTB, SLC25A37, SMAD3, STK26, TMEM9B, TPRKB, TRMT13, UBE2D3, ZNF43, ZNF493
Column: 41698_2025_1236_MOESM1_ESM.pdf-990-LCOR

Genes (33): ANAPC5, ANKRD12, ATF6, BTN2A1, C1QBP, CAPRIN1, CCNT2, CCT7, CDK12, CDK17, DECR1, EFCAB14, FOXO3, GDI2, GRB2, ICE2, IFT38, LARS1, LSM7, NAA16, NAA60, NMT1, NR1D2, OCIAD1, PKN1, RNF103, SDE2, SRP54, SUGP2, UPF2, WBP2, ZNF195, ZNF292
Column: 41698_2025_1236_MOESM1_ESM.pdf-991-SYNC

Genes (36): ABI2, AEN, AP1G2, CCDC117, CCDC25, CPSF6, CUTC, DTYMK, EBAG9, EDEM2, FUBP3, GNAQ, GRSF1, GTF2A1, GTF2H1, H3-3B, HNRNPH2, IKBIP, IRF3, KIF2A, LINS1, MAVS, MCTS1, NEK1, NPIPB5, OTUD4, PCMTD2, POLR2C, PREPL, SACM1L, SEPTIN6, SERTAD2, SPTBN1, STOML2, URM1, ZNF593
Column: 41698_2025_1236_MOESM1_ESM.pdf-992-ADAM17

Genes (36): ADAM10, ATXN7L3B, BET1L, BIN2, CAPZA2, CCS, CREBL2, CYLD, CYTH4, DDX60, EIF3B, FBXO7, GCLM, GGCX, GTF2H3, HPF1, IGF2R, JKAMP, KMT2A, KXD1, MAN2A2, MIDEAS, PARN, PCM1, PILRB, POLR2H, PPWD1, RNF19A, RTN3, SF3A1, SRSF1, TACC3, TAF3, THEMIS, TIMMDC1, UBTF
Column: 41698_2025_1236_MOESM1_ESM.pdf-993-H2AFZ

Genes (35): CBX5, CNOT10, CSKMT, DARS1, DDRGK1, DKC1, EIF4A2, EXOC2, FAM111A, GALNT11, GON4L, HIF1AN, HLA-F, HNRNPUL2, ILRUN, JAGN1, LAS1L, MED11, MRPS33, PIGR, PPT1, PRKACB, RABL6, RNF8, SAMD4B, SEC62, STAT3, STIM1, TBC1D15, TTF2, UBAP2L, WDR43, ZMYM4, ZNF276, ZNF721
Column: 41698_2025_1236_MOESM1_ESM.pdf-994-NFKB1

Genes (36): ARHGAP1, ASAP1, ATRX, BBC3, BIRC6, C1orf174, COPB2, CPNE1, CREBRF, CSDE1, EIF4H, ELMO1, ERLEC1, FAF1, FAM76B, GLIPR1, GPR82, ILF2, KLF12, LRP10, LRRC58, LSM5, LY9, LYSMD3, MAP3K12, MTMR9, OMA1, PARP4, PSENEN, RAB33B, RNF113A, TIMCC, TIMM10, TMEM161B, TUBD1, ZNF224
Column: 41698_2025_1236_MOESM1_ESM.pdf-995-GATC

Genes (34): ARL8A, C15orf40, CARD11, CHD7, COPS8, CREM, DDX39B, EED, GOLT1B, GOT2, IAH1, IL27RA, KDM4C, LSG1, MAPRE1, MED13L, MIA2, PAK1IP1, PCBP1, PDE4DIP, POLR2J, PRPF4, PRPF8, PTRH1, SDHAF3, SMCO4, SNUPN, TMA7, USP38, VAMP7, VDAC3, ZNF33A, ZNF644, ZNF708
Column: 41698_2025_1236_MOESM1_ESM.pdf-996-CCDC141

Genes (34): ANXA11, AP3D1, ARHGAP4, ARL2BP, BAX, CD81, CDC27, DCTN6, DEF6, DRAM2, DUS1L, ERV3-1, FAAP20, FBH1, FCF1, LARP7, MAD2L2, NBAS, NIPSNAP2, NSL1, NUDT15, PFDN4, PPIL3, RNF13, RPA1, RSU1, SDAD1, SET, SMARCA4, SRP72, SUCLG2, TRIP11, UTP18, VTA1
Column: 41698_2025_1236_MOESM1_ESM.pdf-997-ZNF430

Genes (36): ARID5A, ARMCX6, ATF2, BABAM1, BPTF, BRD3, CDK16, CEBPB, CLIP4, COA6, CWC22, DDA1, DENND11, EIF2AK2, ELL2, ESF1, FBXO3, FUT8, FXR1, GMPR2, LONP2, MADD, MAPK6, MBTPS1, MIS12, NAA25, OAZ2, PABIR1, PARP10, PTPRE, RIT1, SHMT2, TRMT11, TSLIG2, YIPF6, ZC3H13
Column: 41698_2025_1236_MOESM1_ESM.pdf-998-JAK1

Genes (36): AGO2, APPL2, ATF4, AUP1, BCAP29, BRD1, CHMP6, CTCF, CUL1, DENND6A, DMAC2L, EHMT1, ELP2, GLTP, HIKESHI, HMBOX1, IKBKB, INPP4A, KATNBL1, MCPH1, MRPS25, NEK9, NEMF, PCBP2, PIGT, RASAL3, RBM6, SFSWAP, SIAH2, SLC30A7, SRSF2, STAT2, STRAP, SYNRG, TNFRSF10B, UQCC4
Column: 41698_2025_1236_MOESM1_ESM.pdf-999-EXOC3

Genes (36): ATG101, CAB39, DDX54, ECD, EIF4G2, ENTPD4, FBXO33, HLTF, HMG20B, IFI27, ITFG2, KBTBD2, KHSRP, LRRC8C, LYRM7, MAPK1, MIS18BP1, MRFAP1, MRPL45, NMRK1, NOL11, NR1H2, NRBP1, NSMCE2, PCNX1, PFKP, RBM39, RESF1, RGPD5, RHOB, SLC39A6, TES, TLK1, TMEM116, UTP23, ZCCHC10
Column: 41698_2025_1236_MOESM1_ESM.pdf-1000-RSRC2

Genes (36): AATF, ABCF1, ACAA1, ATP6V1H, BICDL1, BORCS6, BPGM, CBLB, CMAS, COPS4, CSTF3, CWC27, DBP, EMD, EPC2, FBXL5, FNBP4, HAUS2, PAFAH1B2, RAB28, RBM10, RSBN1, SHOC2, SUMO1, TMEM245, TP53BP2, TP53RK, TPGS1, TSFM, TUBA4A, U2SURP, UBA3, VKORC1, YTHDF3, ZNF652, ZNG1E
Column: 41698_2025_1236_MOESM1_ESM.pdf-1001-ACP1

Genes (36): ANP32A, ARMC1, BRWD1, C12orf76, CASP8AP2, CDC42SE2, CDK5R1, CHD1, CIAO2A, CREB3, DGCR6L, DOCK8, DPH7, ETV6, FAM76A, FBXO11, FIP1L1, FNIP1, IMP3, IRAG2, JMY, MAPKAPK5, MDM2, NFKB2, NLRC3, NPAT, NUDCD2, PDS5A, PTMA, RICTOR, RPP21, RYK, SRSF6, UBE2J1, UBE2Q2, USP34
Column: 41698_2025_1236_MOESM1_ESM.pdf-1002-B4GALT4

Genes (33): ARHGEF7, CDC73, CNOT6, CNPY2, DDB2, ENY2, EPS15, FAM168B, FSAF1, GCH1, HBP1, HEXIM1, HSPA4, HSPA9, IKBKE, LETM1, LYRM1, MAPKAP1, NR4A1, NUDC, PEX2, POLD2, POLK, RAB3GAP1, SEC22B, TBC1D5, THRAP3, THUMPD1, TMEM184C, UBAP1, UBE2Q1, VAPA, ZNF280D
Column: 41698_2025_1236_MOESM1_ESM.pdf-1003-CYB5R4

Genes (36): AKAP17A, ANAPC1, ARID1A, BRIX1, CD5, CDC34, FAR1, GGCT, GPBP1, IFRD2, JAK3, LRBA, MFF, MOAP1, MTIF3, NMD3, NSMCE4A, PAXBP1, PER1, PPP2R5E, RAB4A, RMP24, RPP30, SIKE1, SMPD1, SNRPA, STK16, TCERG1, TP53, TRAPPC2, UCHL3, USP1, VAV1, WBP4, WDR47, YBX1
Column: 41698_2025_1236_MOESM1_ESM.pdf-1004-PHC2

Genes (34): AHCYL1, ALKBH5, BIRC3, CDK5RAP1, CDK9, ECSIT, EP300, F8A1, FEM1A, GTF2E2, HDAC7, KLHL5, LATS1, MAT2B, MIIP, MPV17, MRPS5, MTAP, NBPF19, NSRP1, NUP88, OGFOD1, PRR7, SAMM50, SETDB2, SLC35E3, SMIM30, SPG21, SRRT, TBC1D17, TOR3A, TRIM22, TRIM28, USP42
Column: 41698_2025_1236_MOESM1_ESM.pdf-1005-GRPEL1

Genes (35): ABRAXAS2, AGTRAP, ATPAF1, BIN3, BRMS1, C11orf58, CELF1, CPEB4, CXorf38, DHX16, DNAJB14, ELK4, EXOSC1, FAM199X, HAUS6, MARK2, MDN1, MRPL10, MRPS15, PANK3, PEX39, PLEC, RAB11A, RASA2, SBNO1, SPEN, STK39, STX10, TMED3, TMEM18, TNPO3, TXNL1, VIRMA, ZMYM2, ZNRD2
Column: 41698_2025_1236_MOESM1_ESM.pdf-1006-TMEM43

Genes (35): CNOT2, DMAP1, FBXO21, FUBP1, FYTTD1, GLG1, HABP4, HIVEP2, ILKAP, ITSN2, KIAA1143, LRRFIP1, NDUFAF8, ODF2L, PARP11, PDCD11, PPP1R21, PPP4R2, PRKD3, PRKRIP1, PSMD6, SDR39U1, SKIC8, SLC35D1, SWI5, TCF12, TIA1, TP53INP1, TRIM73, UBE2D1, UBR3, WDR45, WIPF2, ZNF274, ZNF428
Column: 41698_2025_1236_MOESM1_ESM.pdf-1007-SMC1A

Genes (36): ABL2, ARPC1A, C21orf91, CCDC32, DENND1B, DGAT1, EI24, ETNK1, FDX1, GZMM, INO80D, KDM6A, KRIT1, MAGEH1, MRPL46, MTPN, NFKBID, PPP2R3C, RANBP2, RANGAP1, RC3H1, RFC1, RILPL2, RWDD1, RYBP, SAE1, SCNM1, SERINC1, SMG1, SNX29, SOCS4, SREK1IP1, TMEM131, UBE2Z, VPS4B, WDR59
Column: 41698_2025_1236_MOESM1_ESM.pdf-1008-RAB5B

Genes (35): AIMP1, ATP5PD, CFAP410, CMIP, CNST, DEK, GART, GOLGA8A, GSR, GUCD1, HMGXB3, INO80E, KIAA0586, MCUR1, MSH6, NDE1, NEDD1, NR2C2, OXSR1, P2RX5, PBRM1, PGPEP1, PHF19, RCN2, RRAGC, SRPRA, SUMO3, TARS3, TMEM183A, UBXN6, WDTC1, ZDHHC2, ZFTRAF1, ZHX2, ZNF770
Column: 41698_2025_1236_MOESM1_ESM.pdf-1009-TAPBPL

Genes (36): AGTPBP1, CALCOCO1, CBX4, CSNK1E, CYFIP2, DPP9, EHMT2, GALK2, HDDC3, HNRNPA3, IMMP1L, KARS1, KAT7, KLHL18, LYRM2, MBNL1, MED29, NT5C3A, PCNP, PIK3CA, PNRC2, PPIL4, QRICH1, RAB18, RB1CC1, RRS1, SP4, SUPT16H, SUPV3L1, SUSD6, TBC1D23, THAP12, TSLIG3B, UFD1, XPO4, ZFPM1
Column: 41698_2025_1236_MOESM1_ESM.pdf-1010-POLR2K

Genes (35): AGPS, ARID4A, ATG12, BORCS5, BRI3, C19orf12, CALR, CCNC, CORO7, CREBZF, FAM91A1, FLYWCH2, GOLGA2, HDAC2, IDH3G, IRS2, LARP4B, LCMT1, LENG1, MAN2A1, MED17, NUP42, PAIP2, PHF12, PHF21A, POLR3K, RRP7A, SEC22C, SNIP1, STAMBPL1, TCOF1, TFDP1, UBE2V2, USP47, ZFC3H1
Column: 41698_2025_1236_MOESM1_ESM.pdf-1011-MPDU1

Genes (36): ARF4, BNIP3L, C5orf24, C8orf33, CFDP1, CNOT3, DNAJC2, DNPEP, FRYL, HSPA5, IREB2, IVNS1ABP, KCTD9, KPNA6, LAIR1, MGAT4B, MOB2, MTDH, NASP, NFIL3, NIN, NR3C1, NUTF2, PPP4R3A, RALGAPA2, RBM7, RUNX1, SMAD2, SNRNP40, STAG1, STMN3, TRRAP, UQCRFS1, VMA21, WDR73, ZNF511
Column: 41698_2025_1236_MOESM1_ESM.pdf-1012-PDHA1

Genes (36): AMMECR1, ATXN3, CBX1, CEP44, CHD2, COMMD10, CRKL, CS, CSNK2A1, CTR9, DHX9, DMTF1, GNL1, HNRNPK, IBTK, KDM4B, MGMT, MLEC, NCAPD3, PPIE, PPIL2, PSMG2, RNF146, RPRD2, S100PBP, SCAF4, SENP2, SH2D1A, SLC66A2, TARDBP, TBC1D14, TMED5, TRIM41, TRMT10C, TRMT112, UBE3A
Column: 41698_2025_1236_MOESM1_ESM.pdf-1013-FOXK1

Genes (34): ADIPOR1, AP1S2, ATG13, CARD8, CDC123, CDK11A, DDB1, DEAF1, DNTTIP2, EMC8, EXOSC7, FMR1, GATAD2B, GTF2F1, GTPBP4, IKZF3, INTS6L, KDELR1, KLHDC2, MEX3C, NCOA4, NOA1, PCED1B, PDS5B, POLE3, RTCB, RTF2, SPTY2D1, TAX1BP1, TMEM179B, TOB2, UBXN7, VEGFB, WDR26
Column: 41698_2025_1236_MOESM1_ESM.pdf-1014-ECHDC1

Genes (35): BLCAP, BRD2, BTF3L4, CDC40, CLEC2B, CPSF2, CRK, DCAF7, DIP2A, DNAJC5, DPYD, FAM120A, FTSJ3, HCLS1, KIF3B, MED21, MRE11, MRPL48, PI4KA, PRXL2C, PTPN2, RASSF2, SETD1B, SETX, SHPRH, SLBP, SLC20A1, SNX14, SPG7, STARD3, TCF20, TMEM167B, VPS26A, XAF1, YTHDC2
Column: 41698_2025_1236_MOESM1_ESM.pdf-1015-RRP1

Genes (35): ACSL3, ATG4B, BCL10, CDC14A, DEDD2, DHRS4L2, DLD, DNAJC24, ERAP1, FBXO42, FRG1, GALT, GLRX3, GRAMD2B, HAPSTR1, INIP, KMT2D, NARF, NDUFS1, NFU1, NSMAF, OGFR, PPHLN1, PSMC1, SBNO2, SLC25A39, SNX6, STAU2, TEX264, TNIK, ZFR, ZNF26, ZNF75A, ZNF787, ZPR1
Column: 41698_2025_1236_MOESM1_ESM.pdf-1016-IQGAP2

Genes (36): ABTB1, ACTR10, ADAR, ANAPC15, ASF1A, BUD23, CAPN7, CD164, CEBPZ, CHIC2, COQ4, DDX1, DTX3L, DYNC1LI2, ENDOG, FOXK2, GOSR2, MAP2K7, MAP3K1, METTL8, MKRN1, MPZL3, MRPL42, NCOR2, PIM2, PLRG1, R3HDM4, RSPRY1, TEN1, TIMM17B, TWF1, UBL3, UBLCP1, ZCCHC3, ZFP91, ZNFX1
Column: 41698_2025_1236_MOESM1_ESM.pdf-1017-RB1

Genes (34): ASMTL, CCNQ, CENATAC, CWC15, DBF4, DOCK11, ECI2, FAM174C, FASTKD2, GMCL1, HACD4, HDGFL2, HNRNPC, JADE1, LGALS4, MRPL9, NENF, OTUB1, PAFAH1B3, PRRC2C, RPRD1B, SMARCB1, SMG6, SPN, STXBP3, SZT2, TMEM141, U2AF1L4, UBR4, UTRN, VMA22, XPC, YEATS4, ZC3H4
Column: 41698_2025_1236_MOESM1_ESM.pdf-1018-NARS

Genes (34): AKT3, APPBP2, C1orf52, C6orf62, C8orf76, CDKAL1, CNIH4, CREBBP, DDX24, DIPK2A, DNAJB2, DNAJC7, EEF1AKMT2, ELP4, HEXB, HMGB1, ING4, MMP24OS, NOL8, NTMT1, ODC1, PSMA6, PSMB5, PSMG4, RCOR3, SDHB, SMARCAD1, SSR1, TRPM7, UBALD2, VAMP5, YWHAZ, ZNF451, ZNF675
Column: 41698_2025_1236_MOESM1_ESM.pdf-1019-MALSU1

Genes (36): ARHGAP9, ARL2, ASB8, CLASP1, CLIP1, CNOT1, DCTN1, ECHDC2, EIF5B, FAM204A, FLAD1, GIT2, GLYR1, GPBP1L1, GPR174, GPS2, LMBR1L, LSM1, MEA1, NELFE, OPA1, ORC3, PKIA, PPCS, PPIA, RFXANK, RSRC1, SLC66A3, SMIM19, SNRNP35, STX5, TMEM14B, TPR, WSB1, ZMYND8, ZNF326
Column: 41698_2025_1236_MOESM1_ESM.pdf-1020-MAP4K5

Genes (33): ADTRP, AKR1B1, ANGEL2, ATP2A3, CAMLG, CBX6, CDC50A, CDK13, CHRAC1, EIF1B, FBXO22, FYRD1, GKAP1, KIF3A, KMT2C, KPNA2, LARP4, MED16, MRPL12, MYLIP, NCOR1, NFE2L2, NOM1, NRBF2, NUDT21, ORAI2, PHF8, RNASEH1, SART1, STAU1, TMED2, USP14, USP4
Column: 41698_2025_1236_MOESM1_ESM.pdf-1021-DGKD

Genes (34): ADNP, AP3B1, CCDC88C, CENPB, CHERP, CHID1, CYTH1, DCP2, DDX19A, E2F4, EIF2B1, EIF2B4, ICE1, LTV1, MAML1, MAZ, NAE1, NF2, NFYB, NLRP1, PHKG2, PTPRC, RANBP6, RIC8A, ROCK2, SIRAL2, SNRNP70, SPTSSA, TBL1X, TFCP2, TMEM120B, TOR1AIP1, WDR55, ZNF121
Column: 41698_2025_1236_MOESM1_ESM.pdf-1022-TMIGD2

Genes (34): ANKRD37, ARFIP2, CCDC28A, CDC42SE1, CDK5RAP3, CDYL, CFAP97, COMMD2, DPM1, EPRS1, GNPAT, JOSD1, MAGOHB, MBD3, MIF4GD, NDUFB11, NIPBL, OTULINL, PAN3, PCID2, POGK, PTAR1, PTS, RMDN1, SELENOF, SMURF2, ST3GAL1, TGS1, TMEM64, TOMM40, TUBGCP2, UFSP2, USP33, ZDHHC17
Column: 41698_2025_1236_MOESM1_ESM.pdf-1023-AFG3L2

Genes (36): AZI2, BECN1, BICD2, CFL2, CLDND1, CNPPD1, CYB5D2, ENTR1, GPX4, GSK3B, IKZF5, KDM3A, MDFIC, MPPE1, MVB12A, NAA30, NDUFAF4, NRDE2, ODR4, OSBPL9, P4HTM, PCYT1A, PI4KB, PLK3, RABEP1, RNF149, SNRNP27, SUCO, TAF9, TUBB2A, UBN2, VPS41, VTI1B, WRN, ZMAT2, ZNF143
Column: 41698_2025_1236_MOESM1_ESM.pdf-1024-ABHD5

Genes (36): AK2, ARIH2, CCDC92, CD226, CGRRF1, COPA, CTBP1, CUL4B, FBRSL1, FUNDC2, HACD3, HARS1, HEXA, HRAS, IMPA1, KLHL42, LMNB1, MAP2K4, MBIP, NFYC, PKN2, PPME1, PPTC7, RANGRF, RSRP1, SCAMP1, SHARPIN, SLC2A4RG, SYS1, TAF7, TENT4B, TNKS2, TRAPPC10, UBASH3A, UBN1, UVRAG
Column: 41698_2025_1236_MOESM1_ESM.pdf-1025-MKNK2

Genes (36): AHCTF1, AK3, ARMC10, ATL2, AZIN1, BAG5, C1D, CHD9, CZIB, DZIP3, EPC1, ETFA, FAM241A, GTF2F2, HIGD1A, IARS2, IRAK1, IRF9, MLX, MNAT1, NKTR, NOAZFP, PPP3CB, RCHY1, RING1, SAP30BP, SRGAP3, SUCLG1, TM7SF3, TOMM70, U2AF2, UBE2G1, USP7, WAC, YDJC, ZBTB11
Column: 41698_2025_1236_MOESM1_ESM.pdf-1026-SIVA1

Genes (36): ARRDC3, ASXL2, CCT3, CEP192, CXXC1, DHX15, DNAJB1, DRG2, EGLN1, FLI1, HDGF, IFT57, KATNA1, LRCH4, NKAP, PSME3, RBM5, SENP5, SENP6, SEPHS1, SF3B3, SMARCC1, SOS2, SUCLA2, SUZ12, TOLLIP, TSC1, TTC9C, UBE2B, UBE2E1, USF3, WDR45B, WNK1, YIPF4, YY1, ZFAND6
Column: 41698_2025_1236_MOESM1_ESM.pdf-1027-KIAA1468

Genes (35): AP1M1, ATG5, CLSTN1, COX20, DCP1A, DLST, DNAJA2, DNAJC9, EIF5, GOLGA4, GTPBP6, IP6K1, KLC1, MRPL2, MX1, PCIF1, PIGG, PRKDC, PSMG1, PTGR3, RAB11FIP4, RAB9A, RPRD1A, SIDT1, SIRT7, SLC39A1, SOS1, SPTLC2, THG1L, TRIM26, TRMT1, UBE2F, ZC3H7A, ZCCHC8, ZNF580
Column: 41698_2025_1236_MOESM1_ESM.pdf-1028-NMRAL1

Genes (36): ABHD17B, ADISSP, ALDH9A1, APPL1, ARFGAP2, CKS1B, CRCP, EIF2AK1, GGA1, HOOK3, KDM5A, LYPLA1, MAP3K3, MCMBP, MIB2, MRTO4, MYO9A, NCK1, NDUFAF2, NFIC, OTUD1, PIAS2, PIGF, PRCP, PSME3IP1, PWWP2A, RBM19, RFNG, RRAGA, SLC20A2, SP1, TLK2, TRAPPC4, TTF1, VBP1, ZNF22
Column: 41698_2025_1236_MOESM1_ESM.pdf-1029-MIGA1

Genes (35): AKAP8L, AKTIP, APOL3, ATG3, BTAF1, C22orf39, CASP3, CLK4, CMC2, CNOT9, CSNK2A2, DDX46, EFTUD2, EIF2AK4, EXOC7, GPATCH2, HTATSF1, INTS6, KRABD5, LEO1, LRIG1, MAP3K2, MRPS18B, PGM2L1, PNO1, PRPSAP1, PTDSS1, PYM1, RALA, SNRPF, TCEA1, TPP2, TSEN34, ZDHHC21, ZFX
Column: 41698_2025_1236_MOESM1_ESM.pdf-1030-GNPTAB

Genes (36): AASDHPPT, APEH, ARCN1, ARID1B, CLK3, CMTR2, COPS5, DGKE, DICER1, ERGIC3, FBXO9, GID8, GMIP, HNRNPAB, MAP3K11, MED23, NOC2L, NUP58, OGFOD3, PDPK1, PHF5A, POMC, PRR14L, PTPN18, PUM3, RAB3GAP2, RAD51C, RPGR, SAP18, SPATA13, SPPL3, TMEM126B, TMEM41B, TRIM23, TUBA1A, TXNL4A
Column: 41698_2025_1236_MOESM1_ESM.pdf-1031-SND1

Genes (36): CCPG1, CDK5RAP2, COPS3, CTDSPL2, DCAF5, DDX6, DNAJC21, DPY30, ELAVL1, ERO1A, GPI, HAT1, KIAA0040, MAN2C1, MAP2K1, MGST3, MRPL24, NAGK, NIPSNAP1, NOP14, NUDT4, ORC2, PLCG1, PLD3, PTPRA, RC3H2, RHNO1, SNW1, SRRM1, SSRP1, STX2, STX4, TMX2, UXS1, VPS13A, WDR46
Column: 41698_2025_1236_MOESM1_ESM.pdf-1032-DCAF15

Genes (33): ABHD14A, ACAP2, ARFGEF2, ASCC2, ATP6V1B2, CHMP5, CLASP2, CSAD, CSGALNACT2, CSNK1G2, DALRD3, EDRF1, HSPA13, KMT5B, L3MBTL3, MAPK1IP1L, MORF4L1, MRPS35, NBR1, NCBP2, POLDIP3, POM121C, PPP1R11, RAD21, RBAK-RBAKDN, RBBP5, SAMD9, SERGEF, SLC36A4, SMIM10L1, UBR1, XPO1, ZMAT3
Column: 41698_2025_1236_MOESM1_ESM.pdf-1033-MRPL19

Genes (35): ACAT2, ACYP1, AMZ2, ANAPC4, ANKRD13C, ATR, C1orf35, CCNYL1, CCT2, CDK11B, CINP, CRIPT, CSPP1, DDX10, DOCK2, EXOC1, HTT, INSIG2, LEMD2, LTBP4, MED15, MEPCE, MOB4, MPHOSPH6, NIPAL3, PAPOLG, POLR3D, RLF, RO60, SAMD3, SVBP, TM9SF4, TRMU, UROD, ZNF92
Column: 41698_2025_1236_MOESM1_ESM.pdf-1034-BRD4

Genes (35): AHI1, ATP11B, BFAR, CDK4, CLPTM1L, CYB561A3, DNAJC4, ELF2, EPHB6, ERP44, ID1, KLF13, MAN1A2, MCCC2, MTA1, N4BP2L1, NDUFB6, NSUN6, OSTC, PAF1, PAFAH1B1, PEX16, PNPLA8, PRKAA1, PRKX, PTPMT1, SUDS3, THOC2, TMEM14A, TMEM87B, TRAK2, TULP4, UBA5, XRN2, YWHAG
Column: 41698_2025_1236_MOESM1_ESM.pdf-1035-ANKH

Genes (36): ABCB7, ANKRD40, ATAD2B, CCDC90B, CCDC93, CHMP4B, DDX42, DDX56, DEGS1, DPF2, DUSP11, GABARAPL2, HSD17B12, INPP5K, IQSEC1, IRF1, KCMF1, MACO1, MCM3, MRPS10, NOLC1, PIK3C2A, QTRT1, RBM25, RPUSD3, SAFB2, SLC39A10, TAF1B, TMEM250, TRANK1, TRIP4, UBE4B, USP9X, WASHC1, WBP11, ZC3H14
Column: 41698_2025_1236_MOESM1_ESM.pdf-1036-MRPL20

Genes (36): ACO2, BLOC1S2, CTNNBL1, DDX60L, DENND4B, ECE1, GTF2A2, HMGCR, KAT5, LMAN1, LSM12, MAU2, MEAF6, MED6, MRPS22, MTOR, NDUFV3, NUP210, PLEKHM2, POLR1F, PRRC2A, PUM2, RASSF7, REST, RNF114, SAFB, SDF2, SEC63, TIMM44, TMEM156, TMX3, UFM1, UTP11, UTP6, YLPM1, ZNF407
Column: 41698_2025_1236_MOESM1_ESM.pdf-1037-KANSL2

Genes (35): ARL6IP1, ASNSD1, CBFA2T2, CD46, CEP78, CLN8, CRLS1, DHX40, DIS3L2, EIF4E3, FBXW11, G2E3, HEXD, HIPK3, KPNA4, MCL1, MICAL1, MITD1, MRPL1, MRPL49, MRPS2, NR4A3, PQBP1, PRKAR2A, PRPF18, PYROXD1, RNF38, RNGTT, SCAF11, SCAMP2, SFPQ, STAG2, TSN, UBQLN1, ZC3H8
Column: 41698_2025_1236_MOESM1_ESM.pdf-1038-TRMO

Genes (36): AKAP9, ALG5, ATF7, CNBD2, COQ10B, DCTD, DDX23, DNM1L, EXOG, FTH1, GPATCH8, H2AC25, HAUS3, HSDL2, KANSL1, LUC7L, MARCHF5, MPC1, MTIF2, NDUFA5, NSFL1C, NUP160, PDHB, RAP1GDS1, RBM38, RINL, SCAF8, SEC31A, THOC1, TMEM248, TSR1, TTC1, UBP1, VPS13D, WASHC4, ZC3H15
Column: 41698_2025_1236_MOESM1_ESM.pdf-1039-PLGRKT

Genes (36): ABCD3, ACSS1, AK6, ASTE1, ATAD2, CCAR1, CCNL2, CDC16, CEP290, CTDNEP1, DCAF11, DENND4C, EXOSC9, FBXL20, HIBCH, HMGXB4, KTN1, MRPL21, MRPL35, MRPS14, NPHP3, OST4, PGGT1B, POLR1C, PPA2, RBM17, RBM8A, RBMXL1, RERE, SLTM, SNX1, SUN2, TFG, TOP2B, VRK3, YPEL2
Column: 41698_2025_1236_MOESM1_ESM.pdf-1040-ATP6V0A2

Genes (36): ABHD3, ABT1, ACADM, ANAPC13, ATXN7L1, BLOC1S5, CRTAP, CRTC2, CSNK1A1, CSRP1, EWSR1, GAR1, GRK2, HEATR5B, HSF1, KDM5C, KIZ, KPNA3, LTAP1, NECAP2, NMT2, PHIP, PHKB, PMPCA, PTOV1, RBM28, RNF111, RNF20, SCOC, SLMAP, SRP68, TAP2, TGIF2, TMEM259, TOX4, TZMP1
Column: 41698_2025_1236_MOESM1_ESM.pdf-1041-IFNAR1

Genes (36): ABCA5, ATXN2, CDK10, CHD8, CLINT1, DAPP1, DDX5, DFFA, DGKH, ERG28, FAM78A, FASTKD4, HACL1, HCFC1, IQCB1, JMJD8, KYAT3, LENG8, MARK3, MED4, METTL14, MUS81, MYC, NRDC, PAIP1, PRRC1, RBBP4, RWDD4, SRSF4, SS18, TNPO1, TRNAU1AP, TUBA1B, USP39, WDR70, ZDHHC6
Column: 41698_2025_1236_MOESM1_ESM.pdf-1042-UBASH3B

Genes (36): AIFM1, AKT2, APOLD1, BROX, C15orf61, CGGBP1, CLEC2D, COMMD6, COMT, CREB1, CTBS, DEXI, ETFDH, FAM107B, GPN1, IMMT, ING3, INTS8, MAN2B2, MRPL16, MRPL37, MRPS9, NSD1, NUP107, OXCT1, PAG1, PDIA4, PPP1R15B, PRKRA, SEPHS2, SLC4A7, SMYD3, TM2D1, TRIM24, VAMP4, WDR54
Column: 41698_2025_1236_MOESM1_ESM.pdf-1043-CEP63

Genes (36): ADARB1, ARAF, ARHGEF6, ARL6IP6, ATMIN, C6orf89, CABIN1, CD96, DDT, DNAJB4, DYNC2I1, EIF3G, EIF4E, G3BP1, GBP4, GLRX5, GTPBP8, HMGN3, HNRNPL, IK, ITM2B, M6PR, NCBP2AS2, NOL10, PAPOLA, PPIG, PPIP5K2, RALBP1, RBIS, RDH11, RNF169, SRSF5, TMEM134, TSNAX, URI1, VPS26B
Column: 41698_2025_1236_MOESM1_ESM.pdf-1044-SLC25A33

Genes (36): ACTL6A, BDH2, CARS2, CD28, CEP250, CHURC1, CNIH1, CNN2, CUL3, DHX29, ELK3, FBXL17, GNL2, GPR155, GTF2I, HECTD1, MAN1B1, METAP2, MIER1, MRPL3, ORMDL1, OXA1L, PHF20, PRKCH, PRPF38B, RCOR1, SMARCA2, SMARCA5, SMC4, SMIM26, SRRM2, STK11, TAF10, TMEM126A, ZDHHC3, ZNF207
Column: 41698_2025_1236_MOESM1_ESM.pdf-1045-NDUFB9

Genes (36): ABI1, ATF7IP2, BEX3, C1GALT1, CCDC137, CDC26, CEP350, CHD3, DOCK10, GABARAPL1, GGNBP2, GNLY, LARP1, LSM14A, LTN1, MAP3K4, MPHOSPH8, NBDY, NONO, OGT, OSBPL8, PMEPA1, PPP4R3B, RAB21, RNPS1, RSF1, SCO1, SERINC3, SLC38A2, SLC7A5, SMARCD1, SSB, TAOK3, TM9SF3, YTHDC1, ZRANB2
Column: 41698_2025_1236_MOESM1_ESM.pdf-1046-LDB1

Genes (36): BAZ1A, BCL7B, BDP1, CUL2, FGFR1OP2, HP1BP3, INPP5D, IPO7, LACTB, MTCH1, MTHFD2, NCOA1, NCOA2, NDUFS4, NOP56, OFD1, PIK3C3, POLR1E, PPM1B, PRPF6, PTTG1IP, RAB11B, RABGAP1L, RBM26, SETD2, SREK1, SRSF11, SUPT5H, TAF15, TGIF1, TIAM1, TMED4, UQCC5, WTAP, ZNF148, ZNF217
Column: 41698_2025_1236_MOESM1_ESM.pdf-1047-SIK3

Genes (36): ARHGAP15, BLTP1, BOD1L1, BTG2, CBL, CD6, CKAP2, CTDSP2, ETFRF1, FOXN3, H4C3, KCTD20, LPIN2, LRPPRC, MBP, MFHAS1, MORC3, MRFAP1L1, MRPL32, NUP153, NUP98, PDCD6IP, PGAP6, PIP4K2A, PSMC6, QKI, RBM33, SHISA5, SNAP23, SP140L, SURF1, TMEM263, UBE2G2, UTP14A, WDR33, XRN1
Column: 41698_2025_1236_MOESM1_ESM.pdf-1048-C12orf45

Genes (35): ABHD14B, ADIPOR2, AFF1, AFF4, CEBPZOS, CNPY3, DCXR, DNAJC19, EDEM1, FLOT1, HNRNPUL1, HPCAL1, IFITM1, IST1, KLHL6, LMBRD1, ME2, MRPL50, MYG1, PJA2, PPP6R2, PRPSAP2, PTPN11, PUM1, RAF1, SAR1A, SLC25A36, SP3, SUGT1, SUPT6H, TIMM9, TRIM33, USP8, ZNHIT3, ZNHIT6
Column: 41698_2025_1236_MOESM1_ESM.pdf-1049-SF3B2

Genes (36): API5, C2orf69, CFAP20, CIAO1, CKS2, CMC1, CRNKL1, DCUN1D1, DDX52, DYNLL2, FAM13B, GGA2, KIF5C, KMT2B, KPNA1, MOCS2, MPRIP, MYSM1, NKAPD1, NUP50, PDZD8, POC1B, PPP2R2A, RPAIN, SAMD1, SAMD8, SMIM20, STX16, TECR, TM9SF2, TRAM1, WDR48, YBEY, ZDHHC5, ZNF106, ZNF524
Column: 41698_2025_1236_MOESM1_ESM.pdf-1050-ATP2A2

Genes (35): ACAT1, AKAP11, AQR, ARHGEF1, ATF7IP, BCCIP, BSDC1, CCDC186, CCDC91, CD2AP, CEP85L, CNOT8, FAM43A, FBXL3, FGD3, HMCES, KDM2A, KIDINS220, MPHOSPH10, NLRC5, RCSD1, RIOK2, SDHD, SLU7, SMIM8, SMNDC1, SNRNP48, TFAM, TIAL1, TMEM170A, TMF1, UBAP2, WIPI2, YARS2, YRDC
Column: 41698_2025_1236_MOESM1_ESM.pdf-1051-ZNF581

Genes (36): ABHD18, APH1A, ATOSA, CNTRL, DSTN, EFR3A, EXOC4, FEM1B, FOXJ3, GGPS1, GLI4, GPATCH2L, HELZ, ITPR2, LAMTOR3, MAFF, MECP2, MEF2A, NCOA3, NXT1, PLEKHB2, PLEKHM1, PLPBP, PTCD3, SMARCC2, SNAP29, SPNS3, SSBP3, TADA2B, TDP2, TECPR1, TYW3, USP16, WDR82, XIAP, ZNF107
Column: 41698_2025_1236_MOESM1_ESM.pdf-1052-RNF220

Genes (36): ANKRA2, BAZ2A, BMI1, BNIP2, BZW2, CHD6, CNOT4, DLG1, DNAJB11, FBXW2, FLOT2, GPALPP1, MIA3, MOSMO, NFATC2IP, NGDN, NIPA2, PDCL, PDXDC1, PPM1K, RAB22A, RABGGTB, RIF1, SECISBP2L, SNX2, STX6, TAOK1, TERF1, THAP1, TMED7, TTC17, UPF3B, VHL, WAPL, ZFYVE16, ZNF638
Column: 41698_2025_1236_MOESM1_ESM.pdf-1053-PHACTR4

Genes (33): ATAD1, CEBPG, CEP295, EDEM3, EPM2AIP1, ERGIC1, GATAD1, GFPT1, GOLPH3, HYCC2, IFT20, IMPDH2, KDM1A, KDSR, MCFD2, NT5DC1, NUB1, PELO, POLR2B, PPP6C, PRH1, PRKCSH, RAB6A, RAP2C, RBMX2, SCAPER, SMIM3, STT3B, SUPT3H, TIMM10B, TMEM238, TOPBP1, ZNF800
Column: 41698_2025_1236_MOESM1_ESM.pdf-1054-FLII

Genes (34): ACSF3, AP3S1, CERT1, CLN5, CYP20A1, EIF4EBP2, EMC10, ESCO1, FPGS, GTF3C3, HECTD4, IRAK4, KLHL28, LBR, MAX, MED1, MED14, MTREX, NUDCD3, PAICS, PCMTD1, PPP2CB, PPP2R5A, PRKAG2, RALGAPB, RARS2, SLC12A6, TAF1, TRIM13, UBR2, UNC50, USP24, ZNF622, ZNF91
Column: 41698_2025_1236_MOESM1_ESM.pdf-1055-RELA

Genes (36): ANKRD49, ARHGEF9, ATF6B, ATP9B, BMS1, CCDC97, CCNB1IP1, DPP8, DTNBP1, FAM120AOS, FRA10AC1, HGSNAT, ITPR1, LYSMD2, MBD4, MICU2, MKLN1, MLH1, MTMR14, NAA35, NBN, NUP54, PHF6, PPIH, RPAP3, RRN3, SPAST, STRN, TENT2, TGFBR1, TYW1, USP11, ZBTB4, ZFAND3, ZKSCAN1, ZNF655
Column: 41698_2025_1236_MOESM1_ESM.pdf-1056-ENOPH1

Paper: PMC12816669 (part 4 of 6)
